Paper: PMC9166744
Gene lists read by software from the paper's tables and supplementary files (Rummagene). Names were converted to human gene symbols, whatever the organism studied; row order is not kept.

Column: 41419_2022_4980_MOESM1_ESM.docx-0-Gene
Caption: not the mRNA expression of SGLT2 in osteosarcoma cells (Fig. 2d and Supplementary Fig. **1a**)  Supplementary data
Genes (5): GAPDH, IFNB1, IRF3, SLC5A2, STING1

Column: 41419_2022_4980_MOESM1_ESM.docx-2-Gene_name
Caption: not the mRNA expression of SGLT2 in osteosarcoma cells (Fig. 2d and Supplementary Fig. **1a**)  Supplementary data
Genes (9): CGAS, IFI16, IFI27, IFI27L1, IFI27L2, IFI30, IFI6, ISG15, ISG20
